Source: Rummagene, which extracts columns of genes from supplementary tables. Genes are given as human symbols even where the study used another organism, and not in the table's order.

Genes (6): ADAMTS5, TIMP3, GAPDH, MMP3, IL6, TIMP1
Column: v1.xml-Table_1-Gene_Homo_sapiens

Paper: PMC5632945
